Source: Rummagene, which extracts columns of genes from supplementary tables. Genes are given as human symbols even where the study used another organism, and not in the table's order.

Genes (7): ACAN, ADAMTS5, COL2A1, LIAS, MAP3K14, MMP13, SOX9
Column: 41467_2025_59861_MOESM4_ESM.xlsx-Figure_1-Unnamed_1

Genes (5): ACAN, ADAMTS5, COL2A1, MMP13, SOX9
Column: 41467_2025_59861_MOESM4_ESM.xlsx-Supplementary_Figure_1-Unnamed_1

Genes (10): ACAN, ADAMTS5, GREM1, MAP1LC3B, MFN2, MMP13, NRK, OTUD4, SOX9, VCAN
Column: 41467_2025_59861_MOESM4_ESM.xlsx-Supplementary_Figure_11-Unnamed_1

Paper: PMC12095588
